Paper: PMC13665377
Gene lists read by software from the paper's tables and supplementary files (Rummagene). Names were converted to human gene symbols, whatever the organism studied; row order is not kept.

Column: v1.xml-Table_A2-Gene
Genes (10): ALDOA, DTL, FDXR, GAPDH, HK2, MYB, NFKB1, SERINC1, SLC2A1, SLC2A14

Column: v1.xml-Table_A3-Gene
Genes (10): ACAP2, GOT2, HK2, MAP1LC3B, NEU1, RB1CC1, RRAGC, SLC2A14, SLC7A5, UPP1

Column: v1.xml-Table_A4-Gene
Genes (10): BHMT2, HK1, HK2, IDH1, JAK2, LDHB, LDHC, MLYCD, NDUFA1, RRAGC

Column: v1.xml-Table_A5-Gene
Genes (10): ALOX5, CD63, CTSL, FNIP1, PDK1, PDK3, PFKM, PLK1, SERINC3, SLC3A1

Column: v1.xml-Table_A6-Gene
Genes (10): ACACA, BIRC3, ERN1, HEXA, MYBL1, PDGFRB, PFKM, PGM2, PNP, RB1CC1

Column: v1.xml-Table_A7-Gene
Genes (10): FNIP1, GLRX, HEXB, HIF1A, HK2, MAP1LC3B, NEU1, PDPK1, PNP, RRAGC

Column: v1.xml-Table_A8-Gene
Genes (10): DLG3, ELOVL1, FKBP4, FN1, FSTL1, HLTF, NPC1, SOX9, TGFBR1, TRPC1

Column: v1.xml-Table_A9-Gene
Genes (10): DECR1, ENO2, EPAS1, JMJD6, NDRG1, PFKFB3, SLC2A1, TMEM144, TP53BP2, YWHAG

Column: v1.xml-Table_A10-Gene
Genes (10): COX7A2L, CYRIA, HSPH1, JMJD6, MAPK6, MGST3, PDE1C, RAB3A, ZBTB33, ZFP36

Column: v1.xml-Table_A11-Gene
Genes (10): ABCA8, ACP2, ATG4C, EPAS1, FAM107B, LHFPL2, MAPK6, NDRG1, PDE1C, WAC
